Paper: PMC7787249
Source: Rummagene, which extracts columns of genes from supplementary tables. Genes are given as human symbols even where the study used another organism, and not in the table's order.

Column: 12035_2020_2266_MOESM2_ESM.xlsx-Table_S2-Table_S2_Gene-Disease_interaction_table; 12035_2020_2266_MOESM2_ESM.xlsx-Table_S3-Table_S3_Genes_with_counts_of_disease_related_to_them
Caption: For constructing COVID-**1**  (XLSX 353 kb)
Genes (650): AASS, ABCD1, ACAD9, ACADM, ACAT2, ACSL4, ACTA2, ACTB, ACTG1, ACVRL1, ADAR, ADGRV1, AFG2A, AGRN, AIFM1, AIMP1, AIRE, AKAP9, AKT1, ALDH18A1, ALDH3A2, ALDH7A1, ALG1, ALK, AMER1, ANK2, ANK3, ANKRD11, AP1S2, AP4M1, AP4S1, APOE, APP, APTX, AR, ARFGEF2, ARHGEF9, ARID1A, ARID1B, ARL13B, ARL6, ARNT2, ASL, ASS1, ATF6, ATL1, ATL3, ATM, ATN1, ATP13A2, ATP6AP2, ATP6V0A2, ATR, ATXN1, ATXN10, ATXN2, ATXN3, ATXN7, AUTS2, B3GAT3, BAG3, BCAP31, BCKDHA, BCKDK, BCL10, BCL2, BCL6, BCR, BCS1L, BICD2, BIN1, BRCA1, BSCL2, BTK, BUB1, BUB1B, BUB3, CACNA1A, CACNA2D1, CALM1, CALM2, CALM3, CANT1, CARD9, CASK, CASQ2, CAV1, CBL, CCDC22, CCDC50, CCDC88C, CCND2, CCT5, CD81, CDK5RAP2, CDK6, CDKL5, CDKN1A, CDKN1B, CDKN2C, CENPE, CENPF, CEP135, CEP152, CEP290, CEP57, CHEK2, CHMP1A, CHMP2B, CHRNA4, CIITA, CLCN2, CLCN7, CLIP1, CLN3, CLN5, CLN8, CLPP, COL1A2, COL4A2, COL5A1, COL6A1, COMT, COQ9, COX6B1, CPAP, CPT1A, CRADD, CRBN, CREBBP, CRKL, CSNK1D, CSPP1, CTDP1, CTSD, CUL4B, CYC1, DAG1, DBT, DCTN1, DCX, DDX3X, DES, DGUOK, DHCR24, DHCR7, DIABLO, DIAPH1, DIAPH3, DKC1, DLAT, DLG3, DMD, DNA2, DNAAF2, DNAAF5, DNAJB6, DNAJC13, DNAJC19, DNAJC5, DNM2, DNMT1, DNMT3B, DOCK6, DOCK7, DOCK8, DSC2, DSG2, DSP, DST, DYM, DYNC1H1, DYRK1A, DYRK1B, ECHS1, EDC3, EEF1A2, EEF2, EFTUD2, EHMT1, EIF2B1, EIF2B2, EIF2B3, EIF2B5, EIF4G1, ELN, EMD, EP300, EPB41L1, EPOR, EPS8, ERBB4, ERCC3, ERCC8, ERLIN2, ESCO2, EXOSC3, EXOSC8, EZH2, FADD, FANCC, FANCD2, FANCF, FANCI, FANCM, FARS2, FBN1, FBXL4, FBXO31, FBXO38, FBXO7, FGD1, FGFR3, FHL1, FHL2, FKBP10, FLNA, FMR1, FOXG1, FOXP2, FOXRED1, FTL, FTSJ1, FUCA1, FUS, FXN, GABRA1, GAMT, GAN, GATA2, GATAD1, GATAD2B, GBA1, GBA2, GCDH, GCH1, GDI1, GFAP, GFM1, GIGYF2, GIPC3, GJA5, GLB1, GLDC, GLUL, GLYCTK, GMPPB, GNAQ, GNAS, GPC3, GPC4, GRIP1, GRN, GTF2I, GTF2IRD1, HARS2, HBA1, HBA2, HCCS, HCFC1, HDAC4, HDAC6, HDAC8, HELLS, HESX1, HEXB, HGF, HIRA, HLA-B, HLA-C, HLA-DPB1, HLA-DRB1, HNRNPA1, HNRNPA2B1, HOMER2, HRAS, HSPB1, HSPD1, HTRA1, HTT, HYLS1, IDH1, IFIH1, IFT27, IKBKG, IL17RA, ISCA2, ITGA7, ITPR1, JAG1, JUP, KANK1, KANSL1, KCNA1, KCNA2, KCND3, KCNE3, KCNQ1, KDM5C, KDM6A, KLHL41, KMT2A, KRAS, LAMA1, LAMA4, LAMB2, LBR, LDB3, LETM1, LIG4, LMNA, LMNB1, LRBA, LRP4, LRPPRC, LRRK2, LZTFL1, LZTR1, MAF, MAGT1, MAN2B1, MAP2K2, MAPK1, MAPK10, MAPT, MARVELD2, MATR3, MAX, MBD5, MBTPS2, MCCC2, MECP2, MED12, MED17, MED23, MEGF10, MEIS2, MEN1, METTL23, MID2, MLH1, MLX, MOGS, MPDU1, MPV17, MSH2, MSRB3, MT-CO1, MT-ND1, MT-ND6, MTPAP, MTR, MVK, MYCN, MYH14, MYH9, MYO15A, MYO1C, MYO6, NAA10, NAGS, NARS2, NCF1, NCF2, NDN, NDUFA1, NDUFA10, NDUFA11, NDUFA12, NDUFA2, NDUFAF1, NDUFAF2, NDUFAF3, NDUFAF4, NDUFB11, NDUFB9, NDUFS1, NDUFS2, NDUFS3, NDUFS6, NDUFS7, NDUFS8, NDUFV2, NECAP1, NF2, NFKB1, NFKB2, NLRP3, NME1, NME1-NME2, NME2, NNT, NOD2, NOP56, NOS1AP, NOTCH1, NOTCH3, NPC2, NRAS, NSDHL, NUP62, OCRL, OFD1, OGDH, OPTN, P4HB, PABPN1, PALB2, PARK7, PARN, PAX6, PCCB, PCK1, PCNA, PCNT, PDE4D, PDE6D, PDGFB, PDGFRB, PDHA1, PDYN, PER2, PEX1, PEX14, PEX19, PEX2, PEX5, PEX7, PFN1, PHC1, PIGO, PIGT, PINK1, PKP2, PLCB1, PLEC, PLK4, PMPCA, PNKD, PNP, PNPLA2, PNPLA6, PNPO, POGZ, POLA1, POLR3A, POLR3B, POMGNT1, POMK, PON2, POR, PPIB, PPP2R1A, PPP2R2B, PPP2R5D, PPT1, PQBP1, PRKACA, PRKAR1A, PRKCD, PRKRA, PRNP, PRPS1, PRRT2, PRSS12, PSEN1, PSEN2, PTCH1, PTEN, PTRH2, PUF60, RAB18, RAB39B, RAB3GAP2, RAD21, RAF1, RAG1, RANBP2, RARS2, RASA1, RB1, RBPJ, RDX, RFC2, RFT1, RFX5, RFXANK, RNASEH2A, RNASEL, RNF170, RNF213, RNF216, RPGRIP1L, RPIA, RPL11, RPL15, RPL26, RPL5, RPS10, RPS17, RPS19, RPS24, RPS29, RPS6KA3, RPS7, RTEL1, SAMHD1, SASS6, SCARB2, SCN2B, SDHA, SDHB, SEPSECS, SERPINI1, SETBP1, SFXN4, SHANK3, SIGMAR1, SIL1, SIX1, SKI, SLC20A2, SLC25A1, SLC25A13, SLC25A15, SLC25A19, SLC25A4, SLC2A1, SLC2A3, SLC33A1, SLC39A4, SLMAP, SLX4, SMAD3, SMAD4, SMARCA4, SMARCB1, SMARCE1, SMC1A, SMC3, SMN1, SMN2, SMOC1, SMPD1, SMS, SNAP29, SNCA, SNRPN, SOX2, SPAG1, SPG21, SPG7, SPTAN1, SQSTM1, STAMBP, STAT1, STUB1, STX11, STXBP1, SUCLA2, SURF1, SYN1, SYNE1, SYNE2, SYNE4, SYNJ1, TAF1, TARDBP, TBC1D7, TBK1, TBL2, TBP, TCF12, TCF3, TCF4, TCTN3, TDP1, TFG, THAP1, TIA1, TICAM1, TINF2, TJP2, TLR3, TLR4, TMEM231, TMEM43, TMEM70, TMPO, TNF, TNFRSF1A, TNNT1, TOP2A, TOR1A, TP53, TPM1, TPM3, TRAF3, TRAF3IP2, TRAPPC9, TREM2, TREX1, TRIM32, TRIM37, TRPM7, TSC1, TSC2, TSEN54, TSHR, TTBK2, TTC19, TTN, TUBA1A, TUBA4A, TUBB, TUBB2B, TUBB3, TUBB4A, TUBGCP4, TUBGCP6, UBA1, UBE3A, UNC13A, UNC93B1, UPF3B, UQCC2, UQCRC2, UQCRQ, UROD, USH1C, USP8, USP9X, VAPB, VCP, VHL, VPS35, VSX1, WDR35, WDR81, WFS1, WNK1, WWOX, XIAP, XPR1, YWHAE, ZBTB24, ZC3H14, ZFYVE26, ZMYND11, ZNF592

Column: 12035_2020_2266_MOESM2_ESM.xlsx-Table_S6-Table_S6_Genes_present_in_modules
Caption: For constructing COVID-**1**  (XLSX 353 kb)
Genes (257): ACTR5, ADD1, AGO1, AHCY, AHSA1, AIM2, ALDOA, ALYREF, ANAPC1, ANAPC2, ANXA1, APPL1, ARHGAP32, ARHGEF2, ARRB1, ASB2, ATP5F1A, AUTS2, BCL11A, BCL11B, BIRC2, BRMS1, C1QBP, CCDC14, CCDC8, CD2BP2, CDC37, CEP131, CEP43, CFL1, CHD4, CHTOP, CKS1B, CRBN, CUL2, CUL4A, CUL4B, DCUN1D5, DDX23, DDX24, DDX41, DMAP1, DNAJA1, DNAJC9, DST, EED, EEF1A1, EEF1B2, EEF2, EGFR, EIF3E, EIF3I, EPHA2, ERBB4, ERG, ESR1, FASN, FBRS, FBXO17, FBXW8, FHL1, FHL2, FUBP3, GAB1, GABARAP, GABARAPL2, GAPDH, GEMIN2, GEMIN5, GRB2, GSE1, GTF2B, GTF2F2, H4C5, H4C9, HAT1, HCFC1, HIF1A, HMG20B, HMGA1, HNRNPM, HSPA8, HSPD1, IFIT1, IFIT2, INTS10, INTS11, ITGA4, ITPR3, JARID2, KDM1A, KEAP1, KIF23, KIF5B, KLC1, KLC2, KLC4, KRT14, LGALS3BP, LIG3, LIMA1, LIN54, LONP1, LRRK2, LSM2, LSM4, LUC7L2, MAP1B, MAP3K1, MBIP, MCRS1, MIB1, MMGT1, MRPS22, MRPS5, MSH2, MTA1, MTA2, MXD1, MZT2B, NACC2, NADK, NASP, NDUFA11, NDUFA7, NDUFA8, NDUFS1, NDUFS2, NDUFS3, NDUFS8, NDUFV3, NEDD8, NFKB2, NFKBIA, NFRKB, NIPSNAP2, NKRF, NME7, NOD2, NOP56, NPLOC4, NR3C1, NSMAF, NUCLEOLIN, NUP153, NUP214, NUP62, NUP88, OBSL1, OFD1, PA2G4, PABPC1, PARP1, PCBD1, PCBP1, PCBP2, PCNT, PDS5A, PHB1, PHC1, PHF8, PLOD1, PML, POLR2C, POLR2F, POLR2G, POLR2J, POLR2L, PPARG, PPP2R1A, PRKDC, PRPF19, PRPF40A, PSMA4, QKI, RAE1, RANBP2, RANGAP1, RAPGEF1, RASSF1, RASSF5, RBM10, RBM14, RBM28, RBX1, RCOR3, RELB, RIPK2, RNF31, RNF32, RNPS1, RPA2, RPA3, RPL11, RPL13, RPL13A, RPL18A, RPL26, RPL26L1, RPL5, RPL7, RPL7A, RPS11, RPS27, RPS6, RRP1B, RUVBL2, SDHA, SF1, SF3A2, SF3B1, SF3B3, SFN, SGF29, SKP1, SKP2, SLC25A3, SMAD6, SNRPA, SNRPE, SP1, SP3, SREBF1, SRP54, SRP9, SRSF1, SSX2IP, STAT3, STUB1, SUDS3, TANK, TCEA1, TIAL1, TOR1AIP2, TP73, TRAF1, TRIM27, TSLIG3A, TSSC4, TUBB, TUBG1, TUBGCP6, UBXN1, UFD1, USP13, USP8, WAPL, XRN2, YAF2, YBX1, YEATS2, YTHDF2, YWHAB, YWHAG, YWHAQ, ZBTB16, ZFPM2

Column: 12035_2020_2266_MOESM2_ESM.xlsx-Table_S6-Unnamed_2
Caption: For constructing COVID-**1**  (XLSX 353 kb)
Genes (252): ACIN1, ACTG1, ACTL6A, ACTR3B, ADAR, AKAP9, AKT2, AKTIP, AMFR, APOE, APPBP2, ATG4B, ATM, AUP1, BAK1, BCAS2, BCL6, BCLAF1, BCOR, BHLHE41, BRCA1, CACYBP, CALM1, CBX2, CBX4, CCT3, CCT5, CDC16, CDCA5, CDK11B, CDK5RAP3, CDKN1A, CDKN2A, CDYL, CHCHD3, CLNS1A, CNOT1, CNOT2, CNOT7, CSNK2A1, CTNNB1, CXXC1, DCAF6, DDX39B, DDX3X, DDX42, DERL1, DET1, DNAJB1, DOCK1, DSN1, DSP, EAF1, EHMT1, EIF3B, EIF4A1, EMD, ERBB2, ERH, ESCO2, EXOC6, FADD, FBL, FBXW11, FYCO1, FYTTD1, GCDH, GNAI3, GNAS, GSTP1, GTF2E2, GTF2I, H1-10, H1-2, H2BC21, HACD3, HBP1, HDAC1, HDAC11, HDAC2, HDAC7, HELLS, HJURP, HMGB2, HNRNPUL2, HOOK1, HOOK2, HOOK3, HSPA4, HUWE1, IBTK, ILK, IRF7, KBTBD7, KLF5, KMT2A, KPNB1, KRT18, LAMTOR1, LAMTOR3, LAMTOR5, LZTS2, MAFK, MAP1LC3A, MAP3K3, MAP4, MAPT, MCM3, MCM7, MDM2, MDN1, MEN1, MEPCE, MRPS11, MRPS26, MRPS27, MRPS31, MRPS33, MRPS7, NCBP1, NDC1, NDUFAF3, NDUFB10, NEK9, NFE2L2, NOS3, NR2E1, NUP107, NUP188, NUP205, NUP35, NUP42, NUP43, NUP54, NUP93, OS9, PAX6, PDE4DIP, PHB2, PIN1, PKM, PLCG1, PLEC, PMF1, PNN, PNP, POLA1, POLR2B, PPP1R13L, PPP1R8, PRKAB1, PRKCD, PRPF3, PRRC2C, PSEN2, PUF60, RAB6A, RAB8A, RABGAP1, RAF1, RAN, RARA, RBCK1, RBMX, REST, RFC2, RFC4, RIGI, RNF185, RPL10A, RPL12, RPL19, RPL22, RPL27, RPL30, RPL36, RPL37A, RPRD2, RPS14, RPS19, RPS5, RPS7, RRAGA, RRAGC, RXRA, SAP18, SF3A1, SKI, SMAD2, SMARCA5, SMG8, SMG9, SMN1, SMN2, SND1, SNRPD1, SNRPD3, SNRPF, SON, SPC24, SPC25, SRP72, SRSF7, SRSF9, STK3, SVIP, TAB2, TADA3, TAF5, TAF6, TAL1, TAX1BP1, TCERG1, TFCP2, TFRC, THOC5, TIA1, TNF, TNFAIP3, TNIK, TNRC6B, TOP2A, TOP2B, TP53, TRA2A, TRAF3, TRAF3IP2, TSC1, TTC1, TWF2, UBE2J1, UBE2V1, UBL4A, ULK1, UPF1, UPF3B, UQCRC1, USP18, USP4, UVRAG, VAPB, VCAM1, VHL, VIM, XRCC1, YAE1, YJU2, ZFR, ZFYVE9, ZNF217, ZNF592, ZYG11B

Column: 12035_2020_2266_MOESM2_ESM.xlsx-Table_S6-Unnamed_4
Caption: For constructing COVID-**1**  (XLSX 353 kb)
Genes (183): ACAD9, AFF1, AFF4, AHR, ASF1B, AURKB, BAG2, BAG5, BANF1, BANP, BCL7C, BMAL1, BRD4, C1D, CBX1, CBX6, CCDC77, CCNA2, CCNT1, CDK16, CDK2, CDK5RAP2, CDK9, CDKN1B, CEP135, CEP290, CHAF1A, CLK2, CLTC, CREBBP, CRK, CTBP2, CUL7, DAZAP1, DDX1, DHX15, DNAJA2, DNMT1, DNMT3B, DVL3, DYNLL1, EFTUD2, EHMT2, EIF3A, EMC1, EMC2, EMC3, EMC4, EMC7, EMC8, EMSY, EP300, EPB41L3, ERBB3, FBXO25, FN1, FOXP3, G3BP1, GABARAPL1, GET4, GLI1, GRIP1, GRWD1, GTPBP4, H3-3A, HAUS2, HAUS4, HAUS5, HAUS6, HAUS7, HECTD1, HECW2, HERPUD1, HNRNPA3, IFIT5, IGF2BP2, IRAK1, IRS4, IVNS1ABP, KAT2B, LLGL1, LSM8, LUC7L, MAD2L1, MAGED2, MAP1LC3B, MAP3K7, MAP3K8, MARK4, MCM5, MDC1, MLLT1, MLLT3, MRPL58, MRPS2, MRPS23, MRPS9, NAP1L4, NAPA, NCAPD2, NCAPG, NCAPH, NCK1, NCOR1, NCOR2, NDUFA13, NDUFAF1, NDUFS7, NIPSNAP1, NPAS2, NR2C2, NUP133, NUP98, PARD3, PARD6G, PCGF1, PCNA, PDLIM7, PHC2, PLRG1, POLD3, POLR2H, PPP1CA, PPP2CB, PPP2R2A, PPP2R2B, PPP2R2D, PRMT1, PRMT5, RB1, RBM17, RBM8A, RFC5, RING1, RPL15, RPL18, RPL27A, RPL38, RPLP0, RPS12, RPS18, SELENOS, SERPINH1, SF3A3, SFPQ, SIN3B, SIRT1, SMARCA2, SNCA, SNRPB, SNRPG, SPICE1, SRP14, SRPK1, SRPK2, SRRM1, STX12, STX8, TAB1, TBK1, TIMMDC1, TMEM160, TNFRSF10B, TRA2B, TRADD, TRAF6, TUBA1A, TUBA3D, UBC, UBR4, USP3, VAMP3, VAMP8, VTI1B, WDR26, WIZ, WRAP73, WWC1, WWTR1, XPO1, ZBTB7A, ZCCHC8, ZRANB1

Column: 12035_2020_2266_MOESM2_ESM.xlsx-Table_S6-Unnamed_6
Caption: For constructing COVID-**1**  (XLSX 353 kb)
Genes (175): ANAPC5, AP2A2, ARID1A, ARID1B, ARID4B, BAG4, BIRC3, BRMS1L, BTBD2, CCNA1, CCT2, CEP162, CHUK, CIRBP, CLTCL1, COPS5, COPS6, CPM, CTDP1, CUL1, CUL3, CYBRD1, DBN1, DCAF8, DDX20, DDX21, DHX30, DHX9, DIS3, DNAJC10, DSG2, DTL, EBNA1BP2, EEF1A2, EIF3F, EIF3G, EIF3H, EIF3J, ENO1, EWSR1, EXOSC1, EXOSC3, EXOSC4, EXOSC5, EXOSC7, EXOSC8, FBXO5, FBXW4, FLNA, FLOT1, FOXK1, FOXK2, FZR1, GATAD1, GOLT1B, HMG20A, HNRNPA0, HNRNPA2B1, HNRNPAB, HNRNPDL, HNRNPF, HNRNPR, HNRNPUL1, HSP90AA1, HSPA1A, HSPA1B, HSPA1L, ICAM1, IGSF8, IKBKB, ILF2, ING2, INSIG2, INTS1, INTS3, INTS5, INTS6, IQGAP1, ITPRID2, KDM5A, KHDRBS1, KHSRP, KLHL15, KRT10, KRT5, LARP1, LRR1, LRRC14, MAP3K14, MARK3, MCM2, MED31, MORF4L1, MORF4L2, MOV10, MPHOSPH6, MYBBP1A, MYH9, MZT1, MZT2A, NDUFA12, NDUFA2, NDUFA6, NDUFS5, NDUFS6, NDUFV2, NEDD1, NUMB, NXF1, PABPC4, PARK7, PCK1, PHF12, POP1, PPP1CC, PPP2CA, PPP2R1B, PSMA5, PSMA7, RACK1, RALY, RBM3, RBM39, RBM7, RELA, RIPK1, RPAP2, RPL14, RPL6, RPL8, RPL9, RPLP1, RPS13, RPS15, RPS2, RPS20, RPS24, RPS3, RPS3A, RPS8, RPS9, RPSA, RRP12, RTCB, RUNX2, SAP130, SAP30, SART1, SCAF11, SF3B2, SIPA1L3, SIRT6, SMARCD1, SPECC1L, SRRM2, SRSF2, SS18, SSB, STAU1, STK26, SUPT5H, SYNCRIP, TNFAIP1, TOP1, TUBA1C, TUBGCP4, TUBGCP5, U2AF1, U2AF2, UBE2S, VAPA, XRCC5, XRCC6, YBX3, YWHAZ

Column: 12035_2020_2266_MOESM2_ESM.xlsx-Table_S6-Unnamed_8
Caption: For constructing COVID-**1**  (XLSX 353 kb)
Genes (155): ACTR1A, ANKHD1, APBB2, ARRB2, ASB3, ASB6, ATF4, ATXN1L, ATXN7, BCR, BRD7, CAPN1, CBX3, CBX7, CCT7, CCT8, CDK4, CDK5, CHLSN, CHMP2B, CLCN2, CLOCK, COMMD3, COMMD4, CREB1, CRKL, CSNK2B, CSPP1, CTBP1, DAG1, DDX39A, DPY30, ECPAS, EGLN3, EIF6, EPDR1, EPM2AIP1, EZH2, FAS, FBXL12, FBXL5, FBXO11, FOXQ1, GAB2, GAN, GPS2, GSK3B, H2AX, HECTD3, HIPK3, HTATSF1, IKZF4, INA, JUN, KDM2B, KDM6A, KLF4, KLHDC2, LDHB, LRSAM1, MALSU1, MAP2, MARK2, MAVS, MBD4, MIER2, MRPL11, MRPS30, MYC, MYL6B, NDUFA10, NEDD4L, NFKB1, NFYA, NINL, NOL9, NUDCD3, OGA, PARD6A, PCGF3, PCGF5, PINK1, PLA2G4A, PLEKHA6, PLSCR1, PPID, PPP2R5E, PPP5C, PPP6R3, PRPF31, RABEP1, RAC1, RALBP1, RAMAC, RASSF9, RBBP4, RBL1, RBL2, RBM5, RNF111, RNF123, RNF126, RNF2, RPS15A, RPS16, RTN4, RUNX1, RUNX3, RUVBL1, SARNP, SERTAD1, SFRP2, SFRP4, SHMT2, SIN3A, SIRT4, SKIL, SLC25A5, SLC7A11, SMAD7, SMARCA4, SMARCC2, SMARCE1, SMC1A, SMURF1, SNAP29, SNRPA1, SNRPD2, SRSF3, SSRP1, STAT5A, STIP1, STX6, STX7, SUPT16H, TAF1D, TASOR, TBC1D4, TBL2, THOC2, THRAP3, TLN1, TPM3, TRMT10C, TSC22D3, TUBB4B, UBA1, UBA5, UBE2M, UNK, UTRN, VAMP7, XRCC3, ZFC3H1, ZNHIT1

Column: 12035_2020_2266_MOESM2_ESM.xlsx-Table_S8-Table_S8_35_hub_genes_of_CTN; 12035_2020_2266_MOESM2_ESM.xlsx-Table_S10-Table_S10_Identified_drugs_for_35_hub_genes
Caption: For constructing COVID-**1**  (XLSX 353 kb)
Genes (35): APP, CAND1, CCDC8, CDC5L, CDK2, COPS5, CUL1, CUL2, CUL3, CUL7, EGFR, ELAVL1, ESR1, FBXO6, FN1, GABARAP, GABARAPL1, GABARAPL2, GRB2, HSP90AA1, ITGA4, MCM2, MOV10, MYC, NPM1, NXF1, OBSL1, RNF2, SIRT7, SNW1, TP53, UBC, VCAM1, VCP, XPO1
